Source: Rummagene, which extracts columns of genes from supplementary tables. Genes are given as human symbols even where the study used another organism, and not in the table's order.

Genes (19): BCO2, CCNH, CDK1, CDK7, CRABP2, CYP1A1, CYP26B1, CYP26C1, DHRS9, MAPK1, MAPK14, PRKCA, PRKCG, RARA, RARB, SCPEP1, UGT1A7, UGT1A9, VDR
Column: 41416_2020_764_MOESM1_ESM.docx-5-Supplementary_Table_5_RA_pathway_genes_significantly_associated_with_PFI_in_TCGA_Discovery_and_Validation_cohort_pairs; 41416_2020_764_MOESM1_ESM.docx-5-Supplementary_Table_5_RA_pathway_genes_significantly_associated_with_PFI_in_TCGA_Discovery_and_Validation_cohort_pairs_1
Caption: Survival data for the adult ACC were retrieved from Liu et al.,28 Table **S1**  Surakhy et al, Supplementary data -final 2020

Paper: PMC7156685
